Source: Rummagene, which extracts columns of genes from supplementary tables. Genes are given as human symbols even where the study used another organism, and not in the table's order.

Genes (5): CCL2, CCL5, IL2, IL5, IL6
Column: v1.xml-Table_1-Unnamed_0

Paper: PMC2768309
